Paper: PMC5742572
Gene lists read by software from the paper's tables and supplementary files (Rummagene). Names were converted to human gene symbols, whatever the organism studied; row order is not kept.

Column: fimmu-08-01804.nxml--Target
Caption: States and European Union Drug Administrations, have approved (or are reviewing) a total of **3**  Characteristics of the main target molecules identified by therapeutic antibodies used in oncologyPDGFRαHER2EGFRVEGFAVEGFR2PD-L1PD-1CTLA-4RANK-LIL-1αGD2EpCAMCD3CD19CD20CD22CD30CD33CD38SLAMF7CD52
Genes (6): CD22, CD33, CD38, CD52, SLAMF7, TNFRSF8

Column: fimmu-08-01804.nxml--Antibody_target
Genes (13): CD19, CD22, CD274, CD33, CD38, CD52, CTLA4, EGFR, ERBB2, KDR, SLAMF7, TNFRSF8, VEGFA
